Paper: PMC10194374 (part 3 of 3)
Gene lists read by software from the paper's tables and supplementary files (Rummagene). Names were converted to human gene symbols, whatever the organism studied; row order is not kept.

Column: mmc1.xlsx-Control3-Unnamed_7
Genes (1281): AATF, ABI2, ACBD3, ACTN1, ADAM10, ADAMTS8, ADAMTSL2, ADAR, ADIPOR2, ADM, ADNP, AEBP2, AGBL5, AGPS, AHI1, AKAP13, AKAP17A, AKAP8L, AKAP9, AKIRIN2, AKNA, ALB, ALPK1, ANAPC15, ANKHD1, ANKIB1, ANKRD11, ANKRD12, ANKRD17, ANKRD28, ANKZF1, ANP32A, ANP32B, ANP32E, AP3D1, AP4S1, APTX, ARAP2, ARHGAP11A, ARHGAP12, ARHGAP21, ARHGAP24, ARHGAP5, ARHGDIB, ARHGEF28, ARID1A, ARID1B, ARID2, ARID3A, ARID4A, ARID4B, ARID5B, ARL4C, ASB3, ASCC2, ASH1L, ASH2L, ASXL1, ASXL2, ATAD2B, ATAD3A, ATF7IP, ATG16L1, ATG3, ATOSA, ATP11B, ATP1A1, ATP5IF1, ATP5ME, ATP6V1G1, ATP6V1G3, ATRX, ATXN2, AVEN, AXIN1, AZI2, BACE1, BACH1, BAHCC1, BAK1, BASP1, BAZ1A, BAZ1B, BAZ2A, BAZ2B, BCAN, BCL2L11, BCL7A, BCLAF3, BCOR, BEND3, BHLHE40, BICC1, BICD2, BIRC2, BMAL1, BMS1, BOD1L1, BOP1, BPNT1, BPTF, BRAF, BRD1, BRD10, BRD7, BRD8, BRD9, BRF1, BRMS1L, BRPF1, BTNL2, BUD13, BUD31, BZW2, C1D, CAB39, CACFD1, CACTIN, CACUL1, CALM1, CALM2, CAMSAP2, CAMTA1, CAPRIN1, CARD11, CARNMT1, CARS1, CASC3, CASP10, CASP8, CASP8AP2, CBARP, CBLB, CBX1, CBX3, CBX4, CBX5, CCAR1, CCDC12, CCDC120, CCDC137, CCDC15, CCDC174, CCDC186, CCDC25, CCDC34, CCDC43, CCDC51, CCDC57, CCDC59, CCDC6, CCDC66, CCDC71L, CCDC77, CCDC88C, CCDC93, CCL4, CCNB3, CCNL1, CCNL2, CCNT1, CCSAP, CD2AP, CD47, CD83, CDAN1, CDC37, CDC37L1, CDC40, CDC42EP4, CDC5L, CDC73, CDCA7L, CDH17, CDK1, CDK11A, CDK12, CDK13, CDK17, CDK5RAP2, CDKL2, CDKN1B, CDV3, CDYL, CDYL2, CEBPD, CEBPZ, CENPE, CEP128, CEP131, CEP152, CEP83, CEP85L, CFAP210, CFDP1, CHAF1A, CHCHD10, CHCHD3, CHCHD4, CHCHD6, CHD2, CHD4, CHD5, CHD7, CHD9, CHGB, CHMP2B, CHMP4B, CHMP5, CIT, CKAP5, CLCF1, CLCN3, CLINT1, CLIP1, CLIP2, CLK1, CLK2, CLTB, CMPK2, CNOT12, CNOT4, CNST, COIL, COL25A1, COX17, COX8A, CPEB2, CPOX, CRAMP1, CRBN, CREB5, CREBBP, CREBRF, CREM, CRK, CRYBA1, CSF1, CSGALNACT1, CSNK1D, CSNK2A2, CSRNP1, CSTA, CTCF, CTDSPL2, CTNNB1, CTNNBL1, CTR9, CUL4B, CWC22, CWC25, CWC27, CWF19L2, CYB5D2, DAPK1, DARS1, DBF4, DBF4B, DCTN1, DCTN2, DCUN1D3, DDHD1, DDI2, DDIT3, DDRGK1, DDX1, DDX10, DDX11, DDX18, DDX21, DDX23, DDX24, DDX27, DDX51, DDX52, DEF6, DEK, DENND4A, DENR, DGKH, DHX15, DHX30, DHX38, DIAPH2, DIP2C, DLG5, DNAAF11, DNAJA1, DNAJA2, DNAJA3, DNAJA4, DNAJB6, DNAJC1, DNAJC13, DNAJC17, DNAJC2, DNAJC21, DNAJC7, DNAJC8, DNMT3A, DROSHA, DST, DUS3L, DUSP16, DUSP8, DYNC1I2, DYNC1LI1, DYNC1LI2, DYNC2I1, DYRK2, E2F4, EBNA1BP2, EDF1, EEA1, EFCAB5, EHBP1, EHBP1L1, EHMT1, EIF1AY, EIF2S2, EIF3A, EIF3B, EIF3J, EIF4B, EIF4E2, EIF4EBP1, EIF4G1, EIF4G3, EIF5B, ELK3, ELL, EMC2, EMILIN1, ENAH, ENTPD3, EP300, EPB41L2, EPC1, EPC2, EPS15L1, EPSTI1, ERCC5, ESF1, ETF1, EVL, EWSR1, EXOC3L1, EXOSC3, EZH2, EZR, FABP7, FAF2, FAM107B, FAM110A, FAM133B, FAM13A, FAM13B, FAM177A1, FAM193A, FAM193B, FAM229A, FAM78B, FASN, FBRSL1, FBXL3, FBXO11, FBXW7, FEZ2, FGD4, FGF14, FILIP1, FIP1L1, FMR1, FNBP4, FOS, FOSL2, FOXO3, FOXP1, FRA10AC1, FRG1, FRMD4A, FRMD4B, FUS, FYB1, FYCO1, FYN, FYTTD1, GAB2, GADD45B, GATAD2A, GATAD2B, GBP7, GEM, GGNBP2, GIGYF2, GINS2, GIT1, GJA9, GK, GKAP1, GLB1, GLIS1, GLS, GLYATL3, GMEB2, GMFB, GNAI2, GNAS, GNL2, GNL3, GOLGA4, GOLGA5, GOLPH3L, GOT2, GPATCH1, GPATCH11, GPATCH2, GPATCH2L, GPATCH3, GPATCH4, GPT2, GRIPAP1, GRK2, GRPEL2, GSK3B, GTF2F2, GTPBP4, GUCD1, GZF1, H3C1, HACD1, HAND2, HAPSTR1, HBEGF, HBP1, HDAC2, HDAC4, HDAC9, HDDC3, HDGF, HELLS, HES1, HEXIM1, HIF1A, HIF1AN, HIPK2, HIVEP1, HIVEP3, HK2, HMGN1, HMGXB4, HNRNPA2B1, HNRNPA3, HNRNPAB, HNRNPDL, HNRNPM, HNRNPR, HNRNPU, HNRNPUL2, HRAS, HSBP1, HSPA2, HSPA9, HSPB9, HSPH1, HTT, HYPK, IER5, IER5L, IFI27L2, IFIH1, IFIT5, IFITM3, IFT54, IFT74, IGBP1, IGF2, IGHMBP2, IGSF9, IK, IL10RA, ILF3, IMPA2, INCENP, ING1, ING3, INHBA, INHBB, INO80, INO80B, INTS13, INVS, IRF1, ISM2, ITIH6, ITPRID2, ITSN1, ITSN2, IVNS1ABP, IWS1, JAK1, JDP2, JMJD1C, JUN, JUND, KAT6A, KATNA1, KAZN, KDM4C, KDM5A, KDM6A, KDM7A, KEAP1, KHDRBS1, KIAA0930, KIAA1217, KIDINS220, KIF16B, KIF20B, KIF21A, KIF3A, KIF5B, KIFBP, KIFC1, KIN, KLF10, KLF4, KLF5, KLF6, KLHDC4, KLHL6, KMT2D, KMT2E, KMT5A, KNOP1, KPNA1, KPNA4, KRR1, KTN1, LACC1, LAMTOR1, LARP1, LARP1B, LARP4, LARP7, LATS2, LBH, LCA5, LCP2, LDLRAD4, LEKR1, LEMD2, LETM1, LGMN, LIF, LIG3, LIN54, LLPH, LMO2, LRCH2, LRP5, LRPAP1, LRRCC1, LRRFIP1, LRRFIP2, LRSAM1, LRTOMT, LRWD1, LSM10, LSM12, LSP1, LUC7L2, LUC7L3, LUZP1, LYAR, LYRM4, LYSMD2, LZTS3, MACO1, MACROD2, MAD1L1, MAML1, MAN1A1, MAN1A2, MAP10, MAP1LC3B, MAP3K5, MAP3K7, MAP4K3, MAP4K4, MAP7D1, MAP7D3, MAPK6, MARCHF8, MARK1, MARVELD1, MARVELD2, MBLAC1, MBNL1, MCAT, MCM2, MCTP2, MDN1, MEA1, MECP2, MED15, MED16, MED19, MEF2A, MEF2D, METAP2, MFAP1, MGA, MIA3, MICAL3, MID1IP1, MNS1, MNT, MNX1, MOB2, MPHOSPH10, MPHOSPH6, MPHOSPH8, MRI1, MRPL19, MRPL55, MRPS31, MRPS5, MRPS9, MSANTD4, MTA1, MTCL2, MTDH, MTERF4, MTRF1L, MUL1, MX1, MXI1, MXRA7, MYBBP1A, MYC, MYCBP2, MYEF2, MYH9, MYL12A, MYL6, MYO18A, MYO6, MYO9A, N4BP2L2, NAB1, NAP1L1, NAP1L4, NASP, NAT10, NAV2, NAXD, NBN, NCBP3, NCKAP1, NCKAP5L, NCOA1, NCOA7, NCOR1, NCOR2, NDE1, NDEL1, NDUFA2, NDUFAF2, NDUFAF4, NDUFS5, NDUFS6, NEDD8, NEK6, NEMF, NET1, NEUROD1, NFE2L2, NFKB1, NFKBIB, NIBAN1, NIN, NINJ1, NKAP, NLN, NMI, NMRK1, NMT1, NMT2, NOC2L, NOL10, NOL6, NOLC1, NOM1, NONO, NOP14, NOP53, NOP56, NOP58, NR4A2, NR4A3, NRBP1, NRDC, NRK, NRP2, NSA2, NSD1, NSD2, NSRP1, NSUN2, NT5C3A, NUB1, NUCB2, NUCKS1, NUCLEOLIN, NUDC, NUFIP1, NUFIP2, NUMA1, NUP153, NUP50, NUTF2, OASL, OGA, OGFOD2, OGFR, OPA1, OPTN, OSBPL11, OTUD3, OTUD5, OTUD6B, PA2G4, PABPN1, PACSIN2, PAF1, PAIP2, PAK2, PAK3, PAPOLA, PARD3, PARD3B, PARP1, PARP12, PAXBP1, PAXIP1, PBX1, PCF11, PCGF6, PCM1, PCNT, PCSK7, PDAP1, PDCD11, PDCD2, PDCD7, PDCL3, PDE4B, PDE4DIP, PDE8A, PDGFB, PDHX, PDIA4, PDS5B, PDZD2, PES1, PFDN1, PHACTR2, PHACTR3, PHACTR4, PHAX, PHF14, PHF2, PHF20L1, PHF21A, PHF3, PHIP, PHLDA2, PHLDB1, PHLPP1, PHRF1, PI3, PI4K2B, PIK3C3, PIK3R3, PIK3R6, PIM3, PIN1, PINX1, PITPNA, PKN2, PLCL2, PLEKHA5, PLEKHG3, PLEKHO2, PLN, PLXNA1, PMEPA1, PML, PNISR, PNN, POC5, POLD3, POLR1F, POLR3D, PPFIBP1, PPIG, PPIH, PPIL4, PPM1A, PPM1B, PPP1R12A, PPP1R13B, PPP1R15B, PPP1R2, PPP1R7, PPP1R9B, PPP2CA, PPP2R2A, PPP2R5C, PPP3CA, PPP3R1, PPP4R3A, PPRC1, PRDM2, PRDM8, PREX1, PRKACB, PRKG2, PRKRIP1, PRP4K, PRPF3, PRPF38B, PRPF39, PRPF40A, PRPF6, PRR14L, PRRC2C, PSIP1, PSMA4, PSMC1, PSMC3, PSMC6, PSMD1, PSMD4, PSME3IP1, PSPC1, PSTPIP1, PTGER4, PTMA, PTPN12, PTPN2, PTTG1, PUF60, PUM3, PWP1, PWWP2A, PWWP2B, PXK, PYM1, R3HDM2, R3HDM4, RAB11FIP2, RAB1B, RAB6A, RAB8A, RABEP1, RABGAP1, RABL6, RAD21, RAD23B, RAD50, RAD54B, RAD54L2, RALBP1, RANBP10, RANBP9, RANGAP1, RAP1B, RAPH1, RASAL3, RASGEF1A, RASGEF1B, RASGRP1, RASSF3, RASSF8, RB1, RBBP6, RBM17, RBM25, RBM26, RBM27, RBM33, RBM34, RBM39, RBM48, RBM5, RBM6, RBM8A, RBMS1, RBMX2, RCSD1, RDX, REL, RERE, REST, REV3L, RFC1, RFXAP, RGS1, RGS9, RIN2, RIOK1, RLF, RLIM, RNF113A, RNF19B, RNF20, RNF213, RNF214, RNF216, RNF220, RNF24, RNF41, RNF8, ROCK1, ROCK2, RP9, RPF1, RPL21, RPL22, RPL23A, RPL26L1, RPL36A, RPS19, RPS26, RPS6KA3, RPS6KA6, RPS8, RPUSD4, RRAGD, RRBP1, RRP15, RRP8, RRS1, RSBN1L, RSF1, RSL24D1, RSRC1, RSRC2, RTEL1, RTF1, RTN4, RUBCNL, RYBP, SAE1, SAFB, SAFB2, SAMD4A, SAMD9L, SAP30, SAP30BP, SARNP, SART3, SAV1, SCAF11, SCAF4, SCAP, SCO2, SCRIB, SCRN3, SDC1, SDF2, SEC62, SEC63, SELENOK, SELENOS, SEM1, SEMA6D, SEPTIN10, SEPTIN7, SERBP1, SERTAD2, SETD1B, SETD2, SETDB2, SFPQ, SFSWAP, SFXN1, SH2B2, SH3BP5, SHPRH, SHROOM4, SHTN1, SIK1, SIK3, SIN3A, SINHCAF, SKI, SKIL, SLC25A25, SLC45A4, SLC4A1AP, SLC6A9, SLC7A6, SLK, SLTM, SLU7, SMAD1, SMAD3, SMAD5, SMAP1, SMAP2, SMARCA2, SMARCA4, SMARCA5, SMARCB1, SMARCC1, SMARCC2, SMC1A, SMC2, SMC3, SMC6, SMG6, SMG7, SMTN, SNAP29, SNAP47, SNRNP27, SNRPD2, SNRPE, SNTB1, SNW1, SNX2, SOCS1, SOCS3, SP2, SPAG9, SPC25, SPDL1, SPECC1, SPEN, SPIRE1, SPOUT1, SPRY1, SPSB1, SPTY2D1, SREK1, SREK1IP1, SRF, SRFBP1, SRGAP1, SRP19, SRP54, SRP72, SRPK1, SRRM1, SRSF11, SRSF4, SSH2, SSR1, ST13, STAG2, STC2, STK24, STK26, STK40, STRN, STRN3, STX2, SUB1, SUDS3, SUPT16H, SUPT6H, SUPV3L1, SURF6, SUV39H1, SUZ12, SVBP, SWAP70, SYDE2, SYF2, SZRD1, TACC1, TADA2B, TAF6, TAMALIN, TAOK3, TAPT1, TASOR, TAX1BP1, TBC1D12, TBC1D31, TBCA, TCERG1, TCF12, TCF25, TCF3, TCF7L2, TCOF1, TDRD3, TENM3, TENT4A, TENT4B, TET2, TET3, TEX10, TEX14, TFAP4, TFEC, TGOLN2, TGS1, THOC2, THSD7B, TIFA, TIMM10, TIMM10B, TIMM44, TK2, TLK2, TMA16, TMBIM4, TMCO1, TMEM259, TMF1, TMPO, TMPRSS13, TMSB4Y, TMTC2, TNFAIP3, TNFRSF8, TNIK, TNIP1, TNIP2, TNRC6A, TNRC6C, TOB2, TOGARAM1, TOMM70, TOP1, TOP2B, TP53BP2, TPD52L2, TPM1, TPM2, TPM3, TPM4, TPR, TRA2B, TRAF5, TRAFD1, TRANK1, TRAPPC12, TRAPPC8, TRIB1, TRIM24, TRIM25, TRIM41, TRIP11, TRIP12, TRMT10A, TRMT6, TRPM7, TSC22D3, TTBK1, TTC1, TTC17, TTC31, TTC39B, TTC4, TTF1, TUSC2, TUT4, TUT7, TXLNG, U2SURP, UACA, UBE2E1, UBE2H, UBE2K, UBE2Q1, UBE3C, UBFD1, UBN2, UBTD2, UBXN2A, UBXN4, UCK2, UPF2, UPRT, URI1, USF1, USP1, USP16, USP18, USP19, USP20, USP24, USP36, USP37, USP47, USP48, USP7, USP8, UTP18, UTP23, UTP25, UTP3, UTP6, UTRN, UVSSA, VAC14, VASP, VIRMA, VPS13D, VPS72, VWDE, WAPL, WASF2, WASL, WBP11, WBP4, WDFY3, WDR3, WDR44, WDR55, WEE1, WFIKKN1, WHAMM, WIPF2, WNK1, WTAP, WWTR1, XPO1, YAF2, YBX1, YEATS2, YPEL5, YTHDC1, YTHDF2, YTHDF3, YWHAB, YWHAE, YWHAG, YWHAH, YY2, ZBTB10, ZBTB2, ZBTB21, ZBTB37, ZBTB42, ZBTB47, ZC3H11A, ZC3H13, ZC3H15, ZC3H18, ZC3H4, ZC3H6, ZC3H7B, ZCCHC10, ZCCHC17, ZCCHC2, ZCCHC9, ZEB1, ZEB2, ZFC3H1, ZFP91, ZFR, ZFYVE1, ZMYM4, ZMYND11, ZNF280D, ZNF318, ZNF598, ZNF609, ZNF622, ZNF638, ZNFX1, ZNHIT3, ZPLD1, ZRSR2

Column: mmc3.xlsx-up_NA_vs_Control-Unnamed_1
Genes (451): ABTB2, ACOD1, ADAD1, ADAMTS15, ADAMTS17, ADAMTS2, ADAMTS8, ADAMTSL2, ADRA2A, AEN, ALPK1, ANKRD29, AOC3, APOA5, ARAP2, ARHGEF28, ARHGEF38, ARID5A, ARL4A, ASAH2, ATF3, ATP10B, AWAT1, B3GNT4, BCAN, BDKRB1, BDKRB2, BEND6, BHLHE23, BIRC2, BMP2, BTG2, C2orf72, C6orf58, CABP2, CAPSL, CASP8, CCDC57, CCL1, CCL20, CCL4, CCN1, CCNL1, CCNL2, CD226, CD247, CD38, CD44, CD83, CDC42EP4, CDH17, CDHR3, CDKN1A, CDKN1C, CEBPD, CEP85L, CFAP263, CFLAR, CHD7, CHDH, CHKA, CHRDL2, CHRM4, CITED4, CLCF1, CLCN6, CLIP2, CLK1, CLK4, CLTCL1, CMBL, CMPK2, CMTR1, COL25A1, COL27A1, COLEC11, COPRS, CPA6, CPNE8, CREB5, CREBRF, CREM, CRYGN, CSF1, CSF3, CSRNP1, CYP27C1, CYP3A5, DAPK2, DDIT3, DDX60, DENND4A, DGKH, DHRS3, DHRS7, DIP2A, DIXDC1, DNAAF11, DNAJB5, DRAXIN, DRC10, DSP, DUSP1, DUSP16, DUSP5, DUSP8, DYRK2, EEIG2, EFCAB5, EGR1, EGR3, EIF2AK2, ELL, EPC1, EPHA5, EPHX4, EPS8L2, EPSTI1, ETS2, EVA1B, EXOC3L1, FAM110A, FAM124B, FAM193A, FAM78B, FASLG, FBXO15, FBXO32, FBXO48, FBXO6, FGF14, FILIP1, FKBP7, FNIP1, FNIP2, FOS, FOXJ1, FRMD4B, FZD4, GAB2, GBE1, GEM, GIPC2, GK, GLI2, GLIPR2, GLIS1, GNA13, GOLGA4, GOLPH3L, GP1BB, GPATCH3, GPHB5, GPR137C, GRIP1, GSDME, H2AJ, H2BC17, H3C1, H3C13, H4C15, H4C4, HARBI1, HAS2, HBEGF, HBP1, HCN1, HECTD2, HES4, HRH3, HSPA2, HSPA5, HSPB9, HTR2A, HTR2C, ID4, IER5, IFI6, IFIH1, IFIT5, IFITM3, IFNAR1, IL10, IL10RA, IL11, IL12B, IL17C, IL18, IL1B, IL1R2, INHBA, INHBB, INPP1, IQCB1, IQUB, IRF1, IRF7, ITGB3, ITGB6, JMJD1C, JUN, KALRN, KCNQ1, KDM7A, KLF11, KLF2, KLF4, KLF6, KLHL24, KMT2E, KRT7, LACC1, LAMA3, LAT2, LDLRAD1, LEKR1, LEMD3, LIF, LIMK1, LONRF1, LPAR3, LRR1, LRRC38, LTBP1, LY6E, MAFA, MAFF, MAML1, MAP10, MAP1B, MAP3K19, MAP3K5, MAPK10, MBP, MCL1, MCTP2, MEF2A, MESP1, MFNG, MGAT4D, MICAL1, MMD2, MNX1, MOB3C, MPEG1, MTMR4, MX1, MYLIP, MYLK3, NCKAP5L, NDEL1, NECAB2, NEDD9, NEUROD1, NFAM1, NFIL3, NFKB1, NFKBIA, NFKBIZ, NOCT, NOL12, NR1D1, NR1H4, NR4A1, NR4A2, NR4A3, NYX, OASL, OCSTAMP, OGA, OSER1, OTUD1, OVCH2, PANX1, PAQR7, PARD6A, PARP12, PARP6, PASD1, PCDH8, PCF11, PDE4B, PDE4C, PDK4, PDZD2, PER2, PEX11B, PFKFB3, PHETA1, PHLDA1, PIK3R3, PIM3, PLA2G4F, PLEKHG1, PLEKHH3, PLK2, PLK3, PMAIP1, PML, POF1B, PPARD, PPP1R12A, PPP1R13B, PPP1R15B, PPP2R2C, PRDM1, PRKD3, PRKG2, PRLHR, PRMT7, PRPF38B, PRR15, PTAFR, PTBP2, PTGER4, PTGS2, PWWP2B, PXYLP1, RAB38, RASD1, RASGEF1A, RASGEF1B, RASGRP1, RASSF6, RBM17, RBM5, RELT, RETREG1, RGS1, RGS2, RGS4, RGS9, RHOB, RHOU, RIPK2, RLF, RND3, RNF213, RNF223, RNF24, ROPN1L, RRH, RSRC2, RTTN, RUBCNL, SAMD9L, SAMSN1, SAXO1, SCG2, SCG5, SCHIP1, SDC1, SERPINF2, SFPQ, SGK1, SH2B2, SH2D3C, SH3BP2, SH3BP5, SHTN1, SIK1, SLA, SLC13A1, SLC13A3, SLC19A3, SLC22A23, SLC25A25, SLC25A36, SLC25A47, SLC27A2, SLC35E4, SLC38A7, SLC39A8, SLC3A1, SLC49A3, SLC5A7, SLC9A5, SMCHD1, SMOX, SNX10, SOCS3, SOX2, SPIC, SPOPL, SPRY1, ST6GALNAC1, STEAP4, STK40, STOX1, STX3, SULF1, SULT6B1, SVOPL, SYT4, TAF1D, TAGLN3, TASL, TCF15, TET2, TFEC, TGIF1, THBS1, THSD7A, TIFA, TJP2, TMC1, TMC3, TMEM151B, TMEM198, TMEM52, TMPRSS13, TMX1, TNFAIP2, TNFAIP3, TNFRSF10B, TNFRSF13C, TNFRSF1B, TNFRSF8, TNIP2, TNIP3, TNNC1, TNNT3, TRAF1, TRAF2, TRAF3, TRAFD1, TRANK1, TRIB1, TRIM24, TRIM25, TRIM42, TRIM66, TRIM7, TSPAN13, UBE2W, UMODL1, USP18, VAMP2, VAV3, VWDE, XG, XKR6, YJU2B, YPEL1, ZBTB2, ZBTB42, ZFAND5, ZNF800, ZNF831, ZNFX1, ZPLD1

Column: mmc3.xlsx-dn_NA_vs_Control-Unnamed_1
Genes (997): A2ML1, AACS, AADAT, AASDHPPT, ABCA2, ABCA5, ABCB10, ABCB6, ABCC3, ABHD12, ABHD14A, ABI2, ABRACL, ABTB3, ACAD8, ACADSB, ACER2, ACLY, ACOT11, ACP3, ACSL6, ACSS1, ACTG1, ADA2, ADAM12, ADAM22, ADAM23, ADAT2, ADCY9, ADRA1B, AFAP1, AFF2, AGL, AGO1, AIDA, AIG1, ALAD, ALDH5A1, ALDH9A1, ALG10, ALG11, ALG14, ALG5, ALPK2, ALPL, AMY2A, ANGPTL2, ANGPTL4, ANKMY1, ANKRD44, ANKRD52, ANKRD6, ANKS1A, ANKS1B, ANKS6, ANO10, ANO6, ANTKMT, AOAH, AOX1, APCDD1L, APMAP, ARFGEF3, ARHGAP25, ARHGDIG, ARHGEF10, ARID3C, ARL2BP, ARNT2, ARSB, ASAH1, ASB1, ASB14, ASB9, ATP2A3, ATP5ME, ATXN1, AVL9, AVPI1, B3GALNT2, B3GALT1, B3GALT6, B3GNT9, B4GALT3, BAHCC1, BCAS3, BCL2L1, BCL9L, BCR, BEND4, BID, BLOC1S4, BLVRA, BMP8A, BMPR2, BPGM, BRD3, BYSL, C11orf24, C14orf132, C1QL2, C1orf53, C3orf70, CA5A, CAAP1, CABLES2, CACNA2D2, CALHM2, CAMKMT, CAMKV, CARD19, CASKIN2, CAT, CAV2, CBX6, CBX8, CC2D2A, CCDC102A, CCDC112, CCDC124, CCDC149, CCDC167, CCDC171, CCDC50, CCDC85C, CCL26, CCND2, CCND3, CCNE1, CCNE2, CCNI2, CCR2, CD1B, CD276, CD48, CDADC1, CDC14A, CDC34, CDC42SE2, CDCA7, CDK5R1, CDKL5, CDKN2B, CDKN2C, CDON, CDPF1, CDR2L, CEP250, CEP290, CERKL, CETN1, CETN2, CH25H, CHAC1, CHD6, CHFR, CHMP1A, CHRAC1, CHST10, CHST11, CHST2, CHTF18, CIB2, CIDEA, CKAP4, CLCN4, CLIC5, CLIP4, CLN5, CMC2, CMTM7, CNTD1, CNTNAP2, COG7, COL4A1, COL4A2, COL4A5, COLEC12, COLGALT2, COMMD6, COQ8A, CPNE3, CPPED1, CR1L, CRACR2B, CREB3L1, CREG2, CRLF3, CRTAP, CRTC1, CRYBG3, CSF1R, CSF3R, CTBS, CTDSP1, CTDSPL, CTNS, CTSO, CTSV, CYB5D2, CYBRD1, CYP2R1, CYP2U1, CYP39A1, CYP4V2, DAB2IP, DAG1, DCLRE1B, DDHD2, DENND2C, DESI1, DEXI, DFFB, DGCR6L, DHCR7, DHFR, DHRS12, DLGAP4, DMBT1, DNA2, DNAH12, DNAJC5G, DNAJC9, DNASE2B, DOCK11, DOK1, DONSON, DPY19L1, DQX1, DTL, DUSP3, DYNLL2, DYNLT3, E2F7, E2F8, EEF2K, EFEMP1, EFNB1, EGLN1, EGLN3, EHHADH, EIF4EBP2, ELMO3, ELOVL1, ELOVL7, ENKD1, ENPP2, ENPP4, ENTPD1, ENTPD6, ENTREP1, EOMES, EPB41, EPB41L1, EPB41L3, EPHB1, EPHB2, ERN2, ERO1A, ESYT3, ETS1, ETV4, ETV5, EXOSC3, EXT2, EXTL2, F10, F2R, F8A3, FA2H, FABP4, FABP5, FADS1, FADS2, FAIM, FAM151B, FAM161A, FAM181B, FAM20C, FAM217B, FAM222A, FAM3D, FAM43A, FAM89A, FANCL, FARP2, FASN, FASTKD1, FAXC, FBP1, FBXO4, FBXO45, FBXO7, FDFT1, FGFR2, FGFR4, FIGNL1, FKBP10, FKBP1B, FKBP5, FKTN, FLOT2, FMN1, FNDC4, FOXL2, FPGT, FREM2, FRRS1, FRRS1L, FSTL1, FUCA2, FUT8, FYB1, FZD9, G0S2, G6PC3, GABPB2, GADL1, GALNT11, GALNT12, GAS1, GATAD1, GBGT1, GBX2, GCSH, GEMIN6, GKAP1, GLB1L2, GMNN, GNAL, GNAZ, GNPDA1, GOLGB1, GPC1, GPC4, GPR146, GPR176, GPR63, GPR65, GPRC5C, GPSM1, GPSM2, GPX7, GRAMD1B, GRTP1, GSTT1, GTF2E2, GTPBP10, GUCD1, GXYLT2, H6PD, HACD2, HAGH, HAPLN3, HCLS1, HDAC10, HEBP1, HECW1, HEXA, HEXB, HHAT, HHLA2, HIC2, HID1, HIP1, HK1, HLCS, HMGCR, HMGCS1, HMX3, HOMER2, HOXC4, HPS1, HSD17B10, HSD17B11, HSD17B12, HUNK, HYCC1, HYI, HYKK, IDH1, IDI1, IFT22, IFT38, IFT43, IFT56, IFT81, IFT88, IKBKE, IKZF1, IKZF2, IKZF3, IL1R1, IL22RA2, IL31RA, IMMP1L, IMP3, INAFM2, INPP4B, INPP5B, INSIG1, INSYN2A, IPO13, IPO9, IRAK1BP1, IRX5, ISM1, ITGA2, ITGA3, ITGA6, ITGB2, ITGB5, ITM2B, ITPRIP, ITSN1, IVD, JCAD, JPT1, KBTBD11, KCNB2, KCNH5, KCNJ2, KCNK10, KCNK12, KCNK13, KCTD15, KCTD2, KDM5B, KDM8, KIAA0513, KIAA1958, KIF21B, KIF24, KITLG, KLHL14, KLHL7, KLHL9, KPTN, KREMEN1, L2HGDH, LAMB1, LAMB3, LDAF1, LDAH, LDB3, LDHA, LDLRAP1, LGI2, LGR4, LGR5, LHFPL6, LIMD2, LIPT2, LMBR1, LMF1, LNPEP, LPCAT1, LPCAT2, LPCAT3, LRRC1, LRRC27, LRRC28, LRRC49, LRRC75A, LRRC75B, LSM11, LY86, LY9, LYRM2, LYSMD3, MAF, MAGI3, MAN1A1, MAN1B1, MAN1C1, MANEA, MAP1A, MAP3K13, MAP3K21, MAPK11, MAPK12, MAPK14, MARCHF1, MARCHF2, MARCO, MATN2, MB21D2, MBD3, MBLAC2, MBOAT2, MCEE, MCF2, MCM3, MCRIP2, MCU, MEAK7, MEIS2, MEP1B, MEST, METTL21A, METTL25, METTL27, MEX3A, MEX3B, MFAP3L, MFGE8, MFSD8, MGAT3, MGAT4A, MGME1, MIB2, MIGA2, MILR1, MIMS2, MINDY4, MINPP1, MLF1, MLH3, MLKL, MLXIPL, MMAB, MMEL1, MMP16, MOCS2, MPDZ, MPG, MPP1, MPP4, MPPED2, MPRIP, MPST, MRAS, MRPL58, MRPS10, MSANTD3, MSH6, MSMO1, MTCL1, MTERF2, MTERF4, MTG2, MTHFS, MTR, MUTYH, MVB12B, MVK, MYBL1, MYCBPAP, MYH10, MYO19, MYO1F, MYO6, MYOM1, MYORG, N4BP2L1, N4BP3, NARF, NBL1, NDST1, NDUFA11, NDUFA13, NEBL, NEDD4, NEDD4L, NEIL3, NEK3, NEK8, NEMP2, NEO1, NEXMIF, NFIA, NHERF1, NHSL3, NKX6-2, NLK, NME5, NMNAT3, NMRAL1, NOA1, NPC2, NPHP4, NPNT, NPTXR, NR2C2AP, NR2F1, NREP, NRK, NSDHL, NSMCE2, NT5C1B, NT5C2, NUDT2, NXN, OAZ2, OGFOD2, OLFML2A, ONECUT1, ONECUT2, OPA3, OPN3, ORAI1, OSTN, OTOR, OTP, OTULINL, OVOL2, OXSM, P2RY2, P2RY8, P3H1, P3H4, PACRGL, PAG1, PAM, PAQR8, PARM1, PARP16, PARVG, PAWR, PBXIP1, PCDH7, PCK2, PCMTD2, PCSK5, PCTP, PCYOX1, PDCD1LG2, PDIA5, PDSS2, PEAK1, PEMT, PEX3, PEX7, PGAP4, PGAP6, PGM1, PGM2L1, PGP, PHC1, PHETA2, PHKA2, PHYH, PI4K2B, PIGN, PIGQ, PIK3C2B, PIK3C2G, PIK3CD, PIK3IP1, PINLYP, PITPNC1, PITX2, PKD2, PKNOX2, PLA1A, PLA2G15, PLAAT1, PLAGL1, PLAT, PLCB2, PLCG2, PLD1, PLEKHA2, PLEKHA8, PLEKHB1, PLS1, PLXNB1, PLXND1, PMP22, PNKD, PNPLA3, PNPLA7, PODXL2, POFUT2, POLA1, POLE, POLE2, POMGNT2, POP1, PPM1F, PPP1R26, PPP1R3D, PPP1R3G, PPP1R9A, PPP2R5C, PRCP, PRDM4, PRICKLE4, PRKCB, PRLR, PRNP, PROM1, PRPS2, PRRG3, PRUNE1, PSMG4, PTBP3, PTCHD1, PTER, PTGR2, PTMS, PTPN14, PTPN21, PTPN6, PTPRB, PTPRU, PUDP, PURG, PXMP4, PYGO1, RAB11FIP4, RAB15, RAB36, RAB3IP, RAB9B, RAI2, RALGAPA1, RALGPS1, RAP1GAP2, RARRES1, RBBP7, RBM45, RBM47, RBMS2, RCAN2, RCSD1, RDH14, REPS2, RETSAT, RFXAP, RGL1, RGMA, RGMB, RGS7BP, RHOBTB2, RIMKLB, RNF2, RNF207, RNLS, ROR1, RPRD1A, RRM2, RRM2B, RWDD3, SAMD12, SAMD13, SAXO6, SC5D, SCARB1, SCARB2, SCARF2, SCML2, SCOC, SCUBE1, SDC2, SDHAF3, SDHAF4, SEC22C, SEC61A2, SELPLG, SEMA3F, SEPSECS, SEPTIN11, SEPTIN8, SERGEF, SERINC4, SERINC5, SERTAD4, SESN1, SESN2, SESN3, SFMBT1, SFRP2, SFRP4, SFXN5, SGCB, SGCE, SGSM1, SH2D1B, SH3BGRL2, SH3BP1, SH3GL1, SH3GLB2, SH3KBP1, SH3RF2, SHC4, SHISA6, SHMT1, SHROOM2, SIGMAR1, SIKE1, SIMC1, SIRPA, SLC11A2, SLC16A10, SLC16A7, SLC17A5, SLC18B1, SLC1A6, SLC25A1, SLC25A10, SLC25A15, SLC25A21, SLC25A42, SLC25A43, SLC27A1, SLC29A3, SLC2A12, SLC2A13, SLC2A5, SLC35C1, SLC35F1, SLC37A4, SLC38A10, SLC38A6, SLC39A10, SLC39A11, SLC41A2, SLC41A3, SLC46A3, SLC47A1, SLC66A3, SLC6A6, SLC75A1, SLC9A1, SLC9A9, SLC9D1, SLCO4C1, SLITRK2, SMOC1, SMPD3, SOCS2, SORCS2, SORL1, SORT1, SOX13, SPECC1L, SPICE1, SPINT1, SPOCK2, SPP1, SPRY4, SQLE, SRD5A1, SRD5A3, SRSF4, SS18, STARD13, STK17A, STK32C, STK35, STK38, STMP1, STRADB, STXBP4, STYXL1, SUGCT, SULF2, SUMF1, SUV39H2, SVIL, SYNC, SYNE1, SYNE2, SYNGR1, SYT11, SYTL2, TAAR1, TADA2A, TAGAP, TANC2, TBC1D16, TBC1D19, TBC1D8, TCAIM, TCEA3, TCEANC, TCN2, TDP1, TDRP, TEF, TEX30, TF, TFAP2C, TGFA, TGFB3, THUMPD2, TIGD5, TIMELESS, TIMMDC1, TIPE3, TLCD2, TLCD3A, TLCD4, TLE3, TM2D2, TM6SF1, TMC7, TMEM119, TMEM129, TMEM132B, TMEM140, TMEM156, TMEM161A, TMEM164, TMEM167A, TMEM169, TMEM170B, TMEM174, TMEM178B, TMEM229B, TMEM260, TMEM267, TMEM268, TMEM64, TMEM67, TMEM74, TMEM97, TMTC4, TNNI2, TOM1, TOPBP1, TOR3A, TP53INP1, TPBG, TPCN1, TPD52, TPGS1, TPM2, TPRG1L, TPST2, TPTE2, TRAF5, TRAPPC9, TREM2, TRIM2, TRIM62, TRIM9, TRMT10B, TRMU, TRPV2, TSHZ3, TSPAN12, TSPAN14, TSPAN2, TSPAN5, TSPAN6, TSTD2, TTBK2, TTC12, TTL, TTLL9, TTPAL, TWSG1, TXNDC12, TXNDC5, TYMS, TYRO3, UAP1L1, UBASH3B, UBTF, UGGT2, UGT8, UHMK1, ULK2, UNC5B, UNC93B1, UNG, UPP1, UQCC1, USB1, USP28, UST, VANGL2, VCAM1, VPS13A, VSIG10L, WASF1, WDR73, WIPF1, WNK2, WRNIP1, XYLT1, YRDC, ZAR1, ZBTB25, ZC3H12B, ZDHHC12, ZDHHC3, ZDHHC4, ZFAND2B, ZFHX3, ZFYVE19, ZNF395, ZNF414, ZNF706, ZRANB2

Column: mmc3.xlsx-dn_NA_vs_Control-Unnamed_13
Genes (160): ACER2, ACLY, ADAT2, ADCY9, AFAP1, AGO1, AIDA, AKR1B15, ANKS6, ANO10, ANTKMT, ARFGEF3, ASB9, B3GNT4, BEND4, BKGD, BLOC1S4, BMP8B, BTG3, C15orf40, C3orf18, CA5A, CALHM2, CATSPER4, CAV2, CBX6, CD276, CDKN2A, CFAP418, CMTM7, CNN3, COL22A1, CRACR2A, CREG1, CTAGE1, CYBC1, DCLRE1B, DESI1, DGCR6, DGLUCY, DNA2, DNAH12, DYNLT3, ENTREP1, ERN1, ERO1A, ESYT3, ETV4, ETV5, EXT2, FAM151B, FKBP1B, FKTN, FLOT2, GLB1L3, GPC1, GXYLT2, HACD2, HK1, HYKK, IDI2, IFT22, IFT81, IFT88, IKZF3, IPO13, ITGB2, ITPKA, KDM5B, KDM8, KLHL13, LGR5, LHFPL1, LPCAT1, LPCAT2, LY86, LY9, MAGI3, MAP4K4, MB21D2, MBOAT2, MCRIP2, MCU, METTL21A, MEX3A, MEX3B, MICOS10-NBL1, MIGA2, MILR1, MINPP1, MMP16, MPRIP, MRPL58, MSMO1, MTERF2, MTG2, MVB12B, MYO19, NEMP2, NT5C1B-RDH14, OVOL3, P3H1, P3H4, PACRGL, PCK2, PCSK5, PGM1, PLA2G15, PLEKHA2, PLS1, POFUT2, POLA1, PRKCB, PROM1, PRUNE1, PSMG4, PTBP3, PTGR2, RALGAPA1, RAP1GAP, RPRD1A, RSAD1, SC5D, SDC2, SDHAF3, SEMA3F, SESN3, SGCB, SH3GL1, SHROOM2, SIKE1, SLC11A2, SLC17A5, SORT1, SPECC1L, SPICE1, SPRING1, SRSF4, ST20-MTHFS, STRADB, SYNC, SYNE1, TADA2A, THAP10, TLCD4-RWDD3, TMEM229B, TPRG1L, TPTE, TRAPPC9, TSHZ3, TSPAN14, TSPAN17, TSPAN6, TSTD2, TTPAL, UNC93B1, UQCC1, WIPF1, WRNIP1, ZRANB2
